Gene lists read by software from the paper's tables and supplementary files (Rummagene). Names were converted to human gene symbols, whatever the organism studied; row order is not kept.

Genes (65): ETS1, CMKLR2, SYDE1, CD74, PLAUR, TIMP2, DPYD, ARSI, SLAMF8, TMEM171, CDHR4, CAV1, FST, PMP22, FCGRT, CDA, CTF1, PRCD, IFI16, PHOSPHO1, AXL, ATP10A, EBI3, GPR173, HTRA3, PTPRM, CFAP300, ANK1, IL6, CD68, SLC16A7, ZBTB20, STEAP1, PROCR, STX11, MDGA1, WWC2, CD55, PEAR1, NAV3, RASSF4, CA13, ECM1, ABLIM3, NRG1, NCEH1, FBXL13, GATA6, VEGFC, BASP1, VTN, CATSPERZ, CGB8, EFEMP1, LY96, RGS20, RASA3, FBXO17, IL1RAP, SLIT2, C7orf57, TMEM106A, COXFA4L3, PAQR5, IGF2BP2
Column: mmc2.xlsx-Sheet1-Table_S1_VolcaNoseR_-_Exploring_volcano_plots_Top_100_genes_upregulated_in_resistant_cell_lines

Paper: PMC11208921
